Gene lists read by software from the paper's tables and supplementary files (Rummagene). Names were converted to human gene symbols, whatever the organism studied; row order is not kept.

Genes (9): SLC26A9, SLC4A5, CALB1, CA2, ATP2A2, ATP6V1C2, SLC4A7, SLC4A4, ATP6V1B2
Column: main.nxml--Genes
Caption: SYBER Green Supermix (TaKaRa, Tokyo, Japan). Primers used in this study are shown in **Table 1**  The genes information of iron transporter and matrix proteins in uterusβ-actinCALB1ATP2A2CA2SLC4A4SLC4A5SLC4A7SLC26A9ATP6V1B2ATP6V1C2SPP1 (OPN)OC-116

Paper: PMC8637142
